Paper: PMC3045610
Gene lists read by software from the paper's tables and supplementary files (Rummagene). Names were converted to human gene symbols, whatever the organism studied; row order is not kept.

Column: gkq960.nxml--Unnamed_0
Caption: markers for gastric cancer, (ii) markers specific to early-stage cancer and (iii) gender-specific markers. **Table 2**  Eighteen promising predictive markers for gastric cancerMMP1MUC13CTSBGKN2GHRLLIPFLIPGLIMK1GASTGIFAZGP1CLDN1MDKTOP2ACST1PDGFRBPGA4COL10A1
Genes (17): GKN2, PGA4, AZGP1, LIPF, LIMK1, COL10A1, GAST, CLDN1, MUC13, PDGFRB, CTSB, GHRL, TOP2A, MMP1, MDK, LIPG, CST1
